Paper: PMC8480281 (part 1 of 2)
Source: Rummagene, which extracts columns of genes from supplementary tables. Genes are given as human symbols even where the study used another organism, and not in the table's order.

Column: mmc2.xlsx-Table_S2-Unnamed_1
Caption: present in all three experiments. We deemed these high-confidence FOXC1 interacting proteins (Figure 2A; **Table S2**)  Table S2. FOXC1 interacting proteins identified by rapid immunoprecipitation mass spectrometry of endogenous protein (RIME), related to Figure 2
Genes (379): A2M, ACP1, ACTL6A, ACTN4, ACTR2, ADNP, AHCY, AIP, AKAP8L, ALYREF, ANP32E, ANXA6, ANXA7, AP3S1, APEX1, API5, ARF3, ARHGDIB, ARHGEF2, ARID1A, ARID1B, ARID3A, ASF1B, ASNS, BAZ1B, BMI1, BRD4, BUB3, BUD31, C4A, CALM2, CAP1, CAPG, CAPZA1, CAPZB, CARM1, CASP1, CBFB, CCAR1, CCAR2, CCDC22, CCDC93, CCT4, CCT7, CDC37, CDC5L, CDC73, CDK1, CEBPA, CEBPE, CELF2, CHD4, COMMD3, CPNE1, CPNE3, CPSF2, CPSF3, CPSF6, CPSF7, CSTF2, CTBP1, CUX1, DACH1, DARS1, DCAF7, DDX1, DDX17, DDX21, DDX23, DDX39B, DDX3X, DDX42, DDX5, DEK, DHX15, DHX9, DIS3, DNAJA1, DNAJC7, DNM1L, DNMT1, EFHD2, EFTUD2, EIF4A3, EIF5A, ELAVL1, ELF1, EP300, EP400, ETV6, EWSR1, FBL, FEN1, FKBP15, FKBP4, FLI1, FOXC1, FOXP1, FUBP1, FUBP3, G3BP1, GATAD2A, GATAD2B, GBE1, GDI2, GMPS, GNAI2, GRB2, GRWD1, GSN, GSTP1, GTF2F1, GTF2F2, GTF2I, GTF3C3, H1-4, HADHA, HAT1, HDAC2, HDGF, HLA-B, HMG20A, HMGB1, HMGB2, HNRNPA0, HNRNPA1, HNRNPDL, HNRNPF, HNRNPH3, HNRNPL, HNRNPM, HNRNPR, HNRNPUL1, HNRNPUL2, HOXA10, HSP90AA1, HSPA1A, HSPH1, IDH1, IKZF1, ILF2, ILF3, IMPDH2, INTS13, IPO5, IRF2BP1, IRF2BP2, IRF8, KDM1A, KDM3B, KHDRBS1, KHSRP, KIF4A, KPNA2, KPNA3, KRT18, KRT19, KRT6B, LASP1, LDB1, LDHB, LIG3, LMNB1, LRRC59, LUC7L2, MACROH2A1, MAP1S, MAPK1, MAPK14, MAT2A, MATR3, MAX, MBD3, MCM2, MCM3, MCM5, MCM6, MCM7, MEF2D, MIA2, MIA3, MKI67, MRE11, MSH2, MSH6, MTA1, MTA2, MTHFD1, MTREX, NASP, NCBP1, NCOA2, NCOR1, NCOR2, NELFE, NFIC, NIPBL, NME2, NONO, NOP56, NPM1, NSUN5, NUDT21, NUMA1, NUP50, OGT, OSTF1, PA2G4, PABPC1, PAPSS1, PBX2, PCF11, PCNA, PDCD4, PDCD6, PDS5A, PDS5B, PEBP1, PGD, PHGDH, PIAS1, PML, PNP, POGZ, POLD1, POLR2A, POLR2B, PPM1G, PPP1R8, PRAM1, PRDX4, PRDX5, PRDX6, PRKCD, PRKDC, PRMT1, PRPF19, PRPF6, PRPF8, PSIP1, PSMA7, PSMD3, PSME3, PSPC1, PUF60, PYCARD, RAB7A, RAC2, RAD50, RALY, RAVER1, RBBP7, RBM10, RBM14, RBM39, RBM4, RBMX, RCC1, RCC2, RCOR1, RECQL, RFC4, RNF20, RNF40, RNPS1, RPA1, RPA2, RPL13A, RPL21, RPL23, RPL8, RPS7, RREB1, RTCB, RUNX1, RUVBL1, RXRA, S100A8, S100A9, SAE1, SAFB, SARNP, SATB1, SEC16A, SEC31A, SERPINB1, SF1, SF3A1, SF3A3, SF3B1, SF3B2, SF3B3, SF3B4, SFPQ, SIN3A, SMARCA2, SMARCA4, SMARCA5, SMARCC1, SMARCC2, SMARCD2, SMARCE1, SMC1A, SMC3, SMCHD1, SMU1, SNRNP200, SNRNP40, SNRNP70, SNRPD1, SNRPD2, SNW1, SNX3, SPI1, SRI, SRRM2, SRRT, SRSF1, SRSF10, SRSF11, SRSF7, SRSF9, SSB, SSRP1, STAG2, STAT1, STAT3, STAT5B, STIP1, SUB1, SUGP2, SUMO1, SUPT16H, SUPT5H, SUPT6H, TAF15, TALDO1, TARDBP, TBL1XR1, TCEA1, TCERG1, TCF12, THRAP3, TKT, TLE3, TMPO, TNPO1, TOP2B, TPI1, TPM3, TPR, TPX2, TRA2B, TRIM24, TTLL12, TUBB4B, TWF2, U2SURP, UBA1, USO1, USP5, USP7, VASP, VPS35, VPS35L, WASHC4, WASHC5, WDHD1, WDR1, WDR33, XPO1, XRN2, YWHAE, YWHAG, ZEB2, ZMYM3, ZNF24, ZNF326, ZYX

Column: mmc2.xlsx-Table_S2-Unnamed_7
Genes (423): A2M, ACIN1, ACTL6A, ACTN4, ACTR2, ACTR3, ADNP, AHCY, AIP, ALYREF, ANP32E, ANXA11, ANXA6, ANXA7, APEX1, API5, ARCN1, ARF3, ARHGDIB, ARHGEF2, ARID1A, ARID3A, ARPC3, ASNS, ATXN2L, BAZ1B, BRD4, BTF3, BUB3, BUD31, C4A, CALM2, CAPG, CAPRIN1, CAPZA1, CAPZB, CARM1, CASP1, CBFB, CBX1, CCAR1, CCAR2, CCDC22, CCDC93, CCT2, CCT4, CCT7, CDC37, CDC5L, CDK1, CDK6, CEBPA, CEBPE, CELF2, CHAF1A, CHD4, CHERP, CLIC1, CNN2, CNOT1, COMMD5, COPB2, CORO1B, CPNE1, CPSF2, CPSF3, CPSF6, CPSF7, CSE1L, CSTF1, CSTF2, CTBP1, CUX1, DACH1, DARS1, DAZAP1, DCAF7, DDX1, DDX17, DDX21, DDX23, DDX39B, DDX3X, DDX42, DDX46, DDX5, DDX6, DEK, DHX15, DHX16, DHX9, DIS3, DNAJA1, DNAJB1, DNM1L, DNMT1, DNTTIP1, DRG1, EFTUD2, EIF1AY, EIF2S1, EIF3A, EIF3B, EIF3C, EIF3D, EIF3E, EIF3I, EIF4A3, EIF4G1, EIF5A, EIF6, ELAVL1, ELF1, EP300, ESD, ETV6, EWSR1, FBL, FEN1, FERMT3, FKBP15, FLI1, FN1, FOXC1, FUBP1, FUBP3, FXR1, G3BP1, GALK1, GATAD2A, GATAD2B, GBE1, GDI2, GFI1, GMFG, GMPS, GOLGA2, GPI, GRB2, GSE1, GSN, GSTP1, GTF2B, GTF2I, GTF3C3, HADHA, HAT1, HCFC1, HDAC2, HDGF, HMG20A, HMGB1, HMGB2, HNRNPA0, HNRNPA1, HNRNPDL, HNRNPF, HNRNPH3, HNRNPL, HNRNPM, HNRNPR, HNRNPUL1, HNRNPUL2, HOXA10, HSP90AA1, HSPA1A, HSPH1, IKZF1, ILF2, ILF3, IMPDH2, IRF2BP1, IRF2BP2, ITCH, KDM1A, KHDRBS1, KHSRP, KIF4A, KPNA2, KPNA3, KRT13, KRT4, LASP1, LDHB, LIG3, LMNB1, LRRC59, LUC7L2, MACROH2A1, MAP1S, MAPRE1, MAT2A, MATR3, MAX, MBD3, MCM2, MCM3, MCM5, MCM6, MCM7, MED1, MED4, MIA2, MIA3, MKI67, MRE11, MSH2, MSH6, MTA1, MTA2, MTHFD1, NACA, NAP1L1, NARS1, NASP, NCOA5, NCOR1, NEDD4, NELFE, NME2, NONO, NOP58, NPM1, NSUN2, NUDT21, NUMA1, NUP107, NUP153, NUP50, NUP93, OGT, OLA1, OSTF1, PA2G4, PABPC1, PABPC4, PBX2, PCBP2, PCNA, PDAP1, PDCD4, PDCD6, PDIA3, PDS5A, PDS5B, PEBP1, PGD, PHGDH, PIAS1, PIN1, POGZ, POLD1, POLR2A, POLR2B, PPIH, PPP1CA, PPP1R8, PPP2R1A, PRAM1, PRDX4, PRDX5, PRDX6, PRKCD, PRKDC, PRMT1, PRPF19, PRPF31, PRPF6, PRPF8, PSIP1, PSMC3, PSMD3, PSME3, PSPC1, PUF60, PYCARD, RAB7A, RAC2, RALY, RAVER1, RBBP7, RBM14, RBM39, RBM4, RBMX, RBPJ, RCC1, RCC2, RCOR1, RECQL, RFC4, RFC5, RHOA, RNF20, RNF40, RNPS1, RPA1, RPL12, RPL13A, RPL14, RPL21, RPL23, RPL32, RPL8, RPLP2, RPS7, RREB1, RTCB, RTRAF, RUNX1, RUVBL1, RXRA, S100A8, S100A9, SAE1, SAFB, SAMHD1, SARNP, SART3, SATB1, SEC16A, SEC24A, SEC31A, SF1, SF3A1, SF3A3, SF3B1, SF3B2, SF3B3, SF3B4, SFPQ, SIN3A, SMARCA2, SMARCA4, SMARCA5, SMARCC1, SMARCC2, SMARCD2, SMARCE1, SMC1A, SMC2, SMC3, SMC4, SMCHD1, SNRNP200, SNRNP40, SNRNP70, SNRPD1, SNRPD2, SNX3, SPI1, SRI, SRRM2, SRRT, SRSF1, SRSF10, SRSF7, SRSF9, SSB, SSRP1, STAG2, STAT1, STAT3, STRAP, SUB1, SUGP2, SUMO1, SUPT16H, SUPT5H, SUPT6H, SYK, TAF15, TALDO1, TARDBP, TBL1XR1, TCEA1, TCERG1, TCF12, TCF20, THBS1, THRAP3, THYN1, TKT, TLE3, TLN1, TMPO, TNPO1, TOP2B, TPI1, TPM3, TPR, TRA2B, TRERF1, TRIM22, TTLL12, TUBA1A, TUBA4A, TUBB4B, TWF2, U2AF2, U2SURP, UBA1, UBA2, UPF1, USO1, USP5, USP7, VASP, VCP, VPS35, VPS35L, WASHC4, WASHC5, WDHD1, WDR1, WDR5, WWP2, XPO1, XPOT, ZEB2, ZMYM2, ZNF207, ZNF326

Column: mmc2.xlsx-Table_S2-Unnamed_13
Genes (303): A2M, ACTN1, ADAM10, ADNP, AHCY, AIP, ALDOA, ANP32E, ANXA11, ANXA2, ANXA6, APEX1, ARCN1, ARF3, ARID1A, ARID1B, ARID3A, ARL6IP5, ARPC4, ARRB1, ATF1, ATP5F1B, BCL7C, BRD3, BUB3, C1QC, C4A, C5, C9, CALM2, CAPG, CASP1, CBFB, CBX1, CBX3, CBX5, CCDC15, CCT8, CD163, CD4, CDK5, CEBPA, CEBPB, CEBPD, CEBPE, CFD, CHD4, CLNS1A, CORO1A, COX5B, CPM, CRP, CTBP1, CTBP2, CTSD, CTSZ, DDX17, DDX23, DDX39A, DEK, DHX15, DHX9, DNAJB1, DNAJC8, DNAJC9, DPF2, ELAVL1, ELF1, EMILIN2, EP300, ERG, ESD, ESYT1, ETV6, EWSR1, F5, FBL, FCN1, FKBP15, FOXC1, FUBP1, FUS, GATAD2B, GBE1, GFI1, GNAT1, GOLGA2, GSN, GSTP1, GTF2I, H2AC4, H2AZ1, H2BC11, HBD, HDAC1, HDGF, HLA-B, HMG20A, HMGB1, HMGB2, HNRNPA0, HNRNPA1, HNRNPA3, HNRNPC, HNRNPD, HNRNPH1, HNRNPH2, HNRNPH3, HNRNPK, HNRNPL, HNRNPM, HNRNPR, HNRNPU, HNRNPUL1, HNRNPUL2, HOXA10, HP1BP3, HSP90AB1, HSPA1L, HSPA5, HSPD1, HVCN1, IKZF1, IL1RAP, IL3RA, ILF3, IRF2BP2, ITCH, ITGA5, ITGAL, KDM1A, KHSRP, KRT17, KRT6C, LAIR1, LCP1, LDB1, LIG3, LILRA3, LMAN1, LMNA, LMNB1, LMNB2, LRP1, LUC7L2, MACROH2A1, MAD1L1, MAFK, MAPK14, MATR3, MAX, MCM2, MCM3, MCM5, MCM6, MCM7, MED1, MEF2D, MME, MSH6, MTA2, MTPN, MYO1G, MZB1, NCOR1, NELFE, NFE2, NHERF1, NONO, NUDT21, NUMA1, PARP1, PBX1, PCBP1, PEBP1, PGD, PGK1, PHB1, PLXNB2, PML, PON3, PPBP, PPP2CB, PPP2R2B, PRDX1, PRDX3, PRKCD, PRKDC, PRMT1, PRPF19, PRPF8, PSMA7, PSPC1, PTPN6, RAB11A, RAB7A, RAD50, RALY, RBBP4, RBBP7, RBM39, RBMX, RBPJ, RCC2, RECQL, RNASET2, RNF20, RNF220, RNF40, RNH1, RPA1, RPL11, RPL13, RPL14, RPL22, RPL35A, RPN1, RPN2, RPS14, RPS15A, RPS24, RPS3, RTCB, RUNX1, RUNX3, S100A4, SEC16A, SERPINA3, SERPINB1, SET, SF3A3, SFPQ, SH3BGRL3, SIGLEC14, SKI, SLC25A5, SMARCA2, SMARCA4, SMARCA5, SMARCC2, SMARCD2, SMARCE1, SMC1A, SMC3, SMC4, SMC6, SMCHD1, SNRNP200, SNRNP40, SNRNP70, SNX3, SORD, SPI1, SPINT2, SRGN, SRSF1, SRSF3, SRSF7, SSB, SSRP1, STAT3, STMN1, STT3A, SUB1, SUMO2, SUPT16H, TAGLN2, TALDO1, TARDBP, TBL1XR1, TCF3, TFAP4, THYN1, TKT, TLE3, TLE5, TMPO, TOLLIP, TOP1, TOP2B, TPM3, TPR, TRIM22, TRIM28, TRIM33, TRNT1, TUBB4B, TUFM, UBE2I, USF2, USP7, VAT1, VCP, WDR1, WWP2, XRCC5, XRCC6, YLPM1, YWHAB, YWHAQ, ZFP42, ZNF148, ZNF362

Column: mmc2.xlsx-Table_S2-Unnamed_18
Genes (131): A2M, ADNP, AHCY, AIP, ANP32E, ANXA6, APEX1, ARF3, ARID1A, ARID3A, BUB3, C4A, CALM2, CAPG, CASP1, CBFB, CEBPA, CEBPE, CHD4, CTBP1, DDX17, DDX23, DEK, DHX15, DHX9, ELAVL1, ELF1, EP300, ETV6, EWSR1, FBL, FKBP15, FOXC1, FUBP1, GATAD2B, GBE1, GSN, GSTP1, GTF2I, HDGF, HMG20A, HMGB1, HMGB2, HNRNPA0, HNRNPA1, HNRNPH3, HNRNPL, HNRNPM, HNRNPR, HNRNPUL1, HNRNPUL2, HOXA10, IKZF1, ILF3, IRF2BP2, KDM1A, KHSRP, LIG3, LMNB1, LUC7L2, MACROH2A1, MATR3, MAX, MCM2, MCM3, MCM5, MCM6, MCM7, MSH6, MTA2, NCOR1, NELFE, NONO, NUDT21, NUMA1, PEBP1, PGD, PRKCD, PRKDC, PRMT1, PRPF19, PRPF8, PSPC1, RAB7A, RALY, RBBP7, RBM39, RBMX, RCC2, RECQL, RNF20, RNF40, RPA1, RTCB, RUNX1, SEC16A, SF3A3, SFPQ, SMARCA2, SMARCA4, SMARCA5, SMARCC2, SMARCD2, SMARCE1, SMC1A, SMC3, SMCHD1, SNRNP200, SNRNP40, SNRNP70, SNX3, SPI1, SRSF1, SRSF7, SSB, SSRP1, STAT3, SUB1, SUPT16H, TALDO1, TARDBP, TBL1XR1, TKT, TLE3, TMPO, TOP2B, TPM3, TPR, TUBB4B, USP7, WDR1

Column: mmc3.xlsx-Table_S3-Unnamed_3
Caption: terminal differentiation of THP1 AML cells into macrophages (Suzuki et al., 2009; Figure S5A; **Table S3**)  Table S3. Ranked list of gene expression changes in Fujioka cells following FOXC1 knockdown and gene sets used in GSEA, related to Figure 5
Genes (442): AAMDC, AARS1, ACACA, ACACB, ACKR2, ACSBG2, ACSS2, ACTA2, ACTL6A, ACTRT3, ACYP1, ADA, ADGRA2, ADIPOR2, AFG1L, AIG1, AK2, AK3, AKTIP, ALAD, ALDH6A1, ALDOC, ALG10, ALYREF, ANKZF1, ANP32B, AOAH, APOBEC3B, ARHGEF10, ARHGEF17, ARHGEF25, ARHGEF39, ATL1, ATP23, ATP5IF1, ATP6V1E2, ATPAF1, B3GALT4, BCKDHB, BCL11A, BCL11B, BCL9, BCORL1, BEX5, BLVRA, BORA, BRI3BP, BRICD5, BST1, BUD13, C12orf75, C4orf46, C9orf40, CABLES2, CACNA2D3, CACYBP, CASP1, CBX1, CBX4, CBX7, CCDC136, CCL28, CCNB2, CCNE1, CCR2, CD19, CD38, CD70, CDA, CDCA4, CDCA7L, CDCA8, CDK2, CDKN2C, CDKN2D, CDT1, CENPA, CENPH, CENPL, CENPN, CENPO, CENPP, CENPT, CEP72, CHAF1A, CHTF18, CKS1B, CLEC3B, CLTCL1, CNTNAP3, COL8A2, CPM, CPOX, CRABP1, CRACR2B, CREB3L4, CRIP1, CSPG5, CTDSPL, CTPS2, CXCR2, CXCR4, CYP2J2, DCAF12, DCLRE1B, DDB2, DENND1A, DEPDC5, DEPTOR, DERA, DERL3, DIPK1B, DNAJC9, DPYSL4, DRC4, DROSHA, DSN1, DUT, DZANK1, ECH1, EGLN1, EHBP1, EME1, ENHO, ENOSF1, EPHX2, ERCC6L, ETS2, EVI5, EXOSC8, EZR, FAAP24, FAM124B, FANCD2, FANCI, FBLN1, FBXO4, FCGR2A, FEN1, FGFR3, FIRRM, FOXE1, FPR2, FZD2, GAREM2, GEMIN2, GFI1, GGA2, GJC1, GNA14, GNG4, GPD1L, GPR18, GPR63, GPRASP3, GPX7, GSTM3, GTSF1, H1-10, H2AJ, H2AZ1, HAL, HAUS8, HCK, HDAC6, HENMT1, HEYL, HIRIP3, HIVEP2, HK3, HNRNPA1, HOXA10, HPS4, HSD11B1, HYAL3, HYI, HYLS1, IDH1, IFT25, IFT88, IGF1R, IGSF3, IL23A, IMPA2, IMPDH2, ING5, INPP5A, IRF8, IRX5, ITGA2B, ITGB3BP, ITPR3, JADE2, KCNS1, KIAA1328, KIF17, KIF20A, KIF24, KIF2C, KIF4A, KIRREL2, KLC1, KLF11, KLK1, KYAT3, LAMP5, LCLAT1, LDHD, LGALS12, LIN7A, LMBR1, LMTK3, LRP5, LRR1, LSM5, LST1, MAGEB2, MAP4K1, MARCHF2, MCM3, MCM7, MED30, MEIOB, METTL21A, METTL27, MIS18A, MKI67, MMAB, MMP25, MOCOS, MORC4, MRPL16, MSH5, MSRB2, MT3, MTA3, MXD3, MXI1, MYADM, MYLIP, MYO18A, MYORG, NAAA, NAPSA, NCALD, NCAPD3, NDC1, NIPAL3, NKX3-2, NME4, NMT2, NOD1, NOD2, NOLC1, NSD2, NSMCE4A, NTNG2, NUDT6, NUDT8, NUP210, NUP37, NUP43, OCRL, ODAD3, ODF2, OIP5, OLIG1, OXCT2, P2RY2, PACSIN3, PAQR4, PAQR8, PARP2, PASK, PATZ1, PAXIP1, PCNA, PDLIM1, PDZD7, PEX11A, PGM1, PHF12, PHKA2, PHLPP1, PHYH, PIWIL4, PKP4, PLAAT4, PLAGL2, PLEKHG3, PLEKHH3, POLE2, PPA2, PPIH, PPP1R27, PPP2R3B, PRDM8, PREX1, PRICKLE1, PRIM2, PRKAG2, PRKCQ, PRRX2, PRSS16, PRSS57, PRTN3, PSTPIP2, PTPRF, PXMP2, QNG1, RAB33A, RAD1, RAD51C, RAD54L, RANBP1, RASSF2, RBBP7, RCC1, RCCD1, RCOR2, RECQL4, RFC3, RFC4, RFC5, RFFL, RGMA, RIMKLA, RMI2, RNF157, RNLS, RPA1, RPA3, RUSC1, S100PBP, SAAL1, SAC3D1, SAPCD2, SARM1, SCAMP5, SCMH1, SEMA4A, SEMA6D, SESN3, SFI1, SFMBT1, SFRP1, SFTPD, SIGIRR, SIGLEC12, SIRAL2, SIRPB1, SKA1, SKA3, SKIDA1, SLAIN1, SLBP, SLC25A35, SLC25A37, SLC27A2, SLC2A5, SLC2A9, SLC51A, SLC7A2, SMARCC2, SNX5, SORD, SOX18, SPAG4, SPAG5, SPATA33, SPIB, SPIN4, SREBF1, SRGN, ST7, STMN1, STPG1, STXBP6, SYNGR1, TACC3, TADA2A, TCEAL3, TCFL5, TEDC1, TESMIN, TET1, TFAP2E, TFDP1, TFIP11, TGM4, TGM5, THBS4, TIFA, TIMELESS, TIPIN, TLCD1, TLE1, TMEM106C, TMEM116, TMEM18, TMEM9, TNFSF13B, TOP1MT, TPX2, TRIM25, TRIM45, TRIP13, TTF2, TUFT1, TWIST1, TYMS, UBE2T, UHRF1, UNG, VMA22, WDFY2, WDR54, WDR76, WDR91, WLS, XRCC3, ZBTB5, ZC3H12B, ZCCHC17, ZDHHC11, ZDHHC19, ZNF181, ZNF239, ZNF266, ZNF274, ZNF280D, ZNF337, ZNF395, ZNF442, ZNF473, ZNF519, ZNF530, ZNF544, ZNF823, ZNF93, ZSCAN31, ZWINT

Column: mmc3.xlsx-Table_S3-Unnamed_4
Genes (321): A2M, ABCC10, ABHD6, ABL2, ACSL1, ADAM8, ADO, ADORA3, AFAP1, AGPAT4, AHNAK2, ALAS1, ALDH1A2, ALOX5AP, AMDHD2, ANGPTL6, ANKRD33, ANTXR2, APOC1, APOC2, ARHGAP18, ARMC9, ARRB2, ASPHD1, ATF3, ATF5, ATOSB, ATP6V0D1, BAALC, BAG3, BAIAP2, BAMBI, BBOX1, BCL2A1, BCL2L1, BCL7B, BCLAF3, BTG2, C3orf62, CAB39L, CACNA1E, CAMK1, CAMK2B, CAPRIN2, CARD19, CASS4, CBLB, CCL21, CCPG1, CD276, CD82, CDC42SE1, CDK5RAP2, CEBPB, CHST7, CKLF, CLIP2, CLK1, CLN3, CLTC, CMTM3, CNIH3, CPNE2, CSTB, CTHRC1, CTSA, CTSH, CTSO, CTSS, CXorf38, CYSTM1, DCSTAMP, DHX35, DIRAS2, DISP1, DNAJB5, DNASE1L2, DUSP14, DUSP7, DUSP8, DYNLT3, DYSF, EFNB1, EGR2, EID1, ELMO2, ELOVL1, ENC1, EPB41L1, ETHE1, ETV5, EVI2A, FA2H, FAM20C, FAM234B, FBXO32, FGR, FKBP15, FLT4, FMNL1, FMOD, FYN, FZD7, GABARAPL1, GAL, GALE, GBP2, GFOD1, GLIPR1, GLIPR2, GNLY, GNPDA1, GNS, GPC1, GPR3, GSG1, GSN, GSTO1, GYPC, HAS3, HBEGF, HEBP1, HIPK2, HM13, HMGA1, HOMER1, HRH1, IAH1, IDS, IER3, IFI16, IFI30, IFNGR1, IKBKE, INPP5F, IQGAP2, ITGAM, ITGAX, ITGB1BP1, ITGB2, ITGB5, ITM2B, ITPRIP, JAG1, JUP, KCNJ2, KCNN4, KCTD2, KIFC3, KPNA4, KRT75, LASP1, LAT2, LGALS9, LMNA, LMO4, LRRC8A, MAF, MAFF, MALT1, MAPRE3, MBP, MCOLN1, MELTF, METRNL, MFSD12, MGAT1, MMP19, MRPS6, MSRA, MXD1, MYO9B, MYOZ1, NAB2, NCOA3, NCS1, NDST1, NFKBIB, NLRP12, NPC2, NPTXR, NQO1, NR3C1, NRP1, NRROS, OSBPL11, OSBPL8, P2RX4, PALLD, PARP12, PARP9, PCDH7, PCSK6, PDGFC, PDLIM7, PDXK, PEA15, PFDN4, PHAF1, PHLDA1, PI4K2A, PIM1, PIM3, PITPNC1, PKM, PLA2G15, PLA2G4C, PLAUR, PLEKHA2, PLEKHO1, PLXDC2, PLXNA1, PMFBP1, PPARD, PPARG, PPARGC1A, PPP1R11, PPP1R15A, PRDM1, PROC, PSAP, PTGDS, PTGS1, PTPRG, RAB13, RABGAP1L, RAET1L, RAP1A, RAPGEF1, RASA1, RCVRN, RENBP, REP15, RFX2, RGS16, RHOQ, RIN2, RPS6KL1, RPTOR, RUBCN, S100A6, SDC2, SDC4, SEL1L, SEMA4F, SERTAD2, SGPP1, SH3BGRL3, SH3GLB1, SH3PXD2A, SH3RF1, SHB, SIPA1L2, SLAMF7, SLC25A20, SLC31A2, SLC36A1, SLC38A7, SLC45A3, SLC6A6, SLC7A7, SOX4, SPIRE1, SPOCD1, SPRED2, SPSB1, SSBP3, STIMATE, STK10, SUSD6, SYNJ1, SYNJ2, TAB1, TBC1D2, TBL2, TCF4, TESK2, TEX2, TGM2, THBS2, THTPA, TIMP1, TIPE3, TLR1, TLR6, TMEM158, TMT1A, TNFRSF21, TNFSF4, TNNI2, TNS1, TPD52L2, TPSAB1, TPST2, TRA, TREM2, TREML1, TRIB1, TRIM13, TRIM8, TRIM9, TUBB2A, TUBGCP2, TUT7, TWF2, UBALD2, UBR4, ULBP2, USF2, UST, VAC14, VASP, VOPP1, WSB2, XPNPEP2, ZBTB46, ZCCHC24, ZFP36L1, ZMIZ1, ZNF425, ZNF706

Column: mmc3.xlsx-Table_S3-Unnamed_6
Genes (377): ACTN1, ADAMTS17, ADCY8, ADGB, ADM, ADSS2, AKNA, ALOX5AP, ALX1, AMPD3, ANTXR2, APLF, ARHGAP15, ARHGAP22, ARHGAP26, ARHGAP32, ARHGEF26, ARHGEF3, ARMC2, ARRDC4, ASAP1, ATP2B1, ATP6V1G3, ATP8A2, B3GALT1, B4GALT5, BARX2, BBC3, BBX, BCAR3, BCAS1, BCAT1, BCKDHB, BCLAF1, BICC1, BICD1, BNC2, BTG1, C1QTNF9, CACNA2D1, CAPRIN1, CARMIL1, CBLB, CBY2, CCL1, CCN4, CD33, CD48, CDKAL1, CDNF, CEACAM21, CEACAM4, CELF2, CEP128, CEP350, CERS3, CITED2, CLMP, COA5, COG3, COTL1, COX6C, CPN1, CPSF6, CRB2, CRTAM, CXCR4, CXCR6, CYP27A1, CYRIB, CYSLTR2, DAAM1, DACT1, DAOA, DCAF5, DCN, DCT, DENND1A, DHRS7, DIO2, DIPK2A, DMAC1, DNAJC3, DOCK4, DOCK9, DUSP4, EDNRB, EEA1, EFR3A, ELL2, ENSA, EPHA7, EPHB3, EPS15L1, EQTN, ERLIN1, ERRFI1, ERV3-1, ETS1, EXOC4, F5, FABP7, FAM170A, FANCE, FASLG, FBXL22, FBXW2, FCGR1A, FFAR2, FGF9, FGGY, FIG4, FIGN, FNBP1L, FNDC3A, FOSL2, FRMD3, FRMD4A, FYCO1, G0S2, GABRP, GABRR2, GAS7, GK2, GNG2, GOT2, GPC5, GPR183, GPR42, GPR6, GPR85, GRAMD1B, GRM8, GRSF1, H3-5, HACD1, HBEGF, HECW2, HENMT1, HGF, HMCN1, HOOK1, HS3ST1, HS3ST2, ID1, IDNK, IFT70A, IL1R2, IL33R, IL36R, IMMP2L, INPP4A, IRF2BP2, IRS2, IVNS1ABP, KCNH7, KCNH8, KCNIP1, KCNN2, KCTD12, KCTD6, KDM7A, KLF2, KLHL1, KLRC4-KLRK1, KLRK1, KNCN, KYNU, LAMB3, LCP1, LILRB3, LMO2, LPIN1, LPP, LRCH1, LRGUK, LRMDA, LRRC3, LRRC8C, LRRC8D, LYN, LYZ, MAGEF1, MANBAL, MAP1LC3A, MAP3K9, MAP4K4, MAP7, MBD2, MBNL1, MCL1, MDFIC, MEAK7, MED25, MEDAG, MEF2C, MEGF9, MEPE, METTL9, MINPP1, MKNK1, MTBP, MTFR2, MYC, MYCBP2, MYH9, MYO16, MYO1B, MYOM2, NAA20, NABP1, NBPF11, NBPF6, NDRG1, NELL1, NPIPB3, NPIPB5, NR3C1, NRIP1, NUB1, NUDT4, OLA1, OR4B1, OR56A1, OR56A4, ORM2, OSM, PAPLN, PAPSS2, PCNX1, PCOLCE2, PCSK1, PCSK5, PDE11A, PDE4D, PDE7B, PDHB, PEBP4, PFDN1, PGGT1B, PHACTR1, PHYHIPL, PIGU, PKIB, PLB1, PLCB1, PLCB4, PLEK, PLEKHG3, POLG, POLI, POU4F1, PPARD, PPIAL4C, PPIAL4G, PPM1A, PPP1R36, PRKCH, PRR16, PSAT1, PSEN1, PSIP1, PTOV1, PTPRJ, QSOX1, RAB3C, RAP2B, RASSF9, RBPJ, RCVRN, RERE, RFK, RGS2, RHCG, RHEB, RHOBTB2, RILPL1, RIN2, RIPOR2, RPLP1, RPS20, RPS9, RTRAF, RUFY3, RUMY2, S100A12, S100A8, SAE1, SAMSN1, SAMTOR, SARAF, SATB1, SC5D, SCEL, SEL1L, SEL1L3, SELP, SESN1, SHISA2, SIGLEC5, SIGLECL1, SLAMF1, SLC15A1, SLC34A2, SLC37A3, SLC45A1, SLC6A5, SLC7A1, SLC9A8, SLITRK5, SMIM20, SNTB1, SORL1, SOX4, SOX5, SP3, SPATA13, SPATS1, SPP1, SPRY1, SRC, SRI, ST3GAL1, ST8SIA6, STEAP4, STK17B, STK24, STXBP5, SUCNR1, TANK, TASOR, TBC1D7, TBL2, TEK, TFEC, TGFA, THBS2, THSD7B, TIMCC, TLE3, TM9SF2, TMED2, TMEM132E, TMEM63B, TNFRSF10B, TNFRSF10C, TNFRSF10D, TNFRSF11A, TNFSF18, TOMM20, TPRG1, TRIB2, TRIM36, TRPC1, TRPM2, TTLL4, TXLNB, TXN2, UBAC2, UBASH3B, UBE2J1, UBL3, UGGT2, USP3, USP6NL, VEGFA, VPS13B, WDR27, XIRP2, ZBTB18, ZCCHC2, ZFAT, ZNF107, ZNF117, ZNF138, ZNF175, ZNF217
